Paper: PMC13772439
Gene lists read by software from the paper's tables and supplementary files (Rummagene). Names were converted to human gene symbols, whatever the organism studied; row order is not kept.

Column: 12885_2026_16637_MOESM1_ESM.docx-10-Overlap_gene
Genes (16): AKT1, ANGPT2, FGF2, FN1, GJA1, HGF, ITGB1, ITGB3, KDR, MMP2, MMP9, NOS3, PDGFB, PLG, THBS1, VEGFA

Column: 12885_2026_16637_MOESM1_ESM.docx-10-Seed_gene
Genes (7): COL18A1, FLT1, KDR, NOS3, NRP1, TUBB3, VEGFA

Column: 12885_2026_16637_MOESM1_ESM.docx-15-Gene
Genes (5): FLT1, KDR, NOS3, NRP1, VEGFA
